Paper: PMC9633197
Gene lists read by software from the paper's tables and supplementary files (Rummagene). Names were converted to human gene symbols, whatever the organism studied; row order is not kept.

Column: OMCL2022-3858314.nxml--Target
Caption: clustering coefficient, and degree of topological parameters for each hub gene are shown in **Table 4**  Topological parameters of the hub genesTP53JUNAKT1RELAHSP90AA1MAPK1TNFIL6MAPK14ESR1MYCFOSCAV1EGFRRB1CDKN1AMAPK8IL10HIF1ACCND1STAT1CASP3IL4IL1BVEGFAF2IL2MDM2CASP8NFKBIA
Genes (30): AKT1, CASP3, CASP8, CAV1, CCND1, CDKN1A, EGFR, ESR1, F2, FOS, HIF1A, HSP90AA1, IL10, IL1B, IL2, IL4, IL6, JUN, MAPK1, MAPK14, MAPK8, MDM2, MYC, NFKBIA, RB1, RELA, STAT1, TNF, TP53, VEGFA
